Paper: PMC1852112
Source: Rummagene, which extracts columns of genes from supplementary tables. Genes are given as human symbols even where the study used another organism, and not in the table's order.

Column: 1471-2407-7-55.nxml--Gene_Symbol
Genes (43): ACACB ADNP AHCTF1 ANGPTL2 ASPN B3GALNT1 BPIFB1 CDH1 CHML CKS2 CPB1 CRBN DDR1 DTL DVL1 EMP1 ENC1 EPB41L3 FOXP1 GLCCI1 H3C2 IRAK1 MAOB MEX3C MID1 MTFR2 NRIP1 OSBPL10 PCSK6 PPP3CB PRKCI RAB11FIP1 RHOU S100P SEC24A SLC1A2 STK4 THBS4 TTC14 TTC3 USP3 VTCN1 YWHAB
